Source: Rummagene, which extracts columns of genes from supplementary tables. Genes are given as human symbols even where the study used another organism, and not in the table's order.

Genes (3): C3 CFI C5
Column: mr-4-5-mr-2023-0048.nxml-Table_1-Complement_factors

Paper: PMC11495524
